Paper: PMC12048549
Source: Rummagene, which extracts columns of genes from supplementary tables. Genes are given as human symbols even where the study used another organism, and not in the table's order.

Column: 41598_2025_Article_451.nxml-Table_3-F
Genes (6): ATP5PF, F10, F5, F7, F8, F9
